Source: Rummagene, which extracts columns of genes from supplementary tables. Genes are given as human symbols even where the study used another organism, and not in the table's order.

Genes (7): ACTN3 B4GAT1 BRMS1 FMN1 GOLGA8O RIN1 TOP6BL
Column: DataSheet1.xlsx-Table_S10-Unnamed_10
Caption: Click here for additional data file

Paper: PMC9005993
